Paper: PMC12230071
Source: Rummagene, which extracts columns of genes from supplementary tables. Genes are given as human symbols even where the study used another organism, and not in the table's order.

Column: Table3.XLSX-downregulated_miRNAs_in_control-Target_gene
Genes (2185): AAGAB AAK1 AASDHPPT ABCA1 ABCB5 ABCC1 ABCC12 ABCD2 ABCF3 ABCG2 ABHD15 ABHD17C ABHD2 ABHD5 ABL2 ABRACL ACBD5 ACIN1 ACSBG1 ACSL4 ACSL6 ACSS3 ACTB ACTC1 ACTN4 ACVR1 ACVR2B ADAM10 ADAM17 ADAM9 ADARB2 ADCY9 ADD3 ADIPOR2 ADM ADSS2 AEN AFF1 AFF4 AFG2A AFTPH AGAP1 AGBL5 AGFG1 AGMAT AGO1 AGO3 AGPAT5 AGTPBP1 AGXT2 AHCYL2 AIG1 AIRE AKAP11 AKIRIN1 AKR1D1 AKT3 ALCAM ALDH18A1 ALDH1A2 ALDOA ALG13 ALG14 ALG2 ALG9 AMD1 AMMECR1L AMOT AMOTL1 AMOTL2 ANGPT2 ANKEF1 ANKFY1 ANKIB1 ANKRD11 ANKRD12 ANKRD13C ANKRD27 ANKRD28 ANKRD29 ANKRD33B ANKRD40 ANKRD50 ANO8 ANP32E ANTXR2 ANXA11 AP1G1 AP1S1 AP3S2 APH1A APOBEC3A APOC3 APOL6 APP APPBP2 APPL1 APTX AQR AR ARAP2 ARC ARF4 ARF6 ARFGEF1 ARFIP2 ARHGAP1 ARHGAP12 ARHGAP18 ARHGAP31 ARHGAP42 ARHGDIA ARHGEF18 ARHGEF26 ARHGEF39 ARID1A ARID3A ARID5B ARIH1 ARIH2 ARK2N ARL1 ARL2 ARL5B ARL5C ARL6IP1 ARL6IP5 ARL8A ARL8B ARMC8 ARPIN-AP3S2 ARPP19 ARRDC3 ARSA ARSB ASB6 ASF1A ASH1L ASNSD1 ASXL1 ATF7IP ATG14 ATG16L1 ATIC ATL3 ATP13A3 ATP1A3 ATP5MC3 ATP6AP2 ATP6V1B2 ATP6V1C1 ATP7A ATXN1 ATXN1L ATXN2 ATXN3 ATXN7 ATXN7L3B AVL9 AXIN2 AZIN1 B2M B3GALNT2 B4GALT5 B4GALT7 BACH2 BAMBI BASP1 BAZ2A BAZ2B BBC3 BCAT1 BCKDK BCL10 BCL11B BCL2 BCL2L11 BCL2L2-PABPN1 BCL3 BCL7A BCL7B BCOR BECN1 BEND3 BICD2 BLCAP BLMH BLOC1S6 BMERB1 BMI1 BMP2 BMP3 BMP8A BMPR2 BRD3 BRWD1 BRWD3 BTBD10 BTBD3 BTBD7 BTF3 BTF3L4 BTG1 BTLA BTN3A2 BZW1 C11orf24 C17orf75 C1orf21 C21orf91 C22orf39 C2orf42 C2orf69 C3 C5orf22 C5orf24 C6orf132 C8orf33 C8orf58 CAB39 CABP4 CABP7 CACNA1B CACNA1C CACNG7 CACUL1 CAD CADM1 CALM1 CALM3 CALU CAMK1D CAMK2D CAMK2N1 CAMK4 CAMSAP1 CAPNS1 CAPRIN2 CAPZA1 CAPZA2 CARD10 CARD8 CASZ1 CBFA2T3 CBFB CBX6 CBX7 CC2D1A CCDC14 CCDC142 CCDC170 CCDC171 CCDC6 CCDC8 CCDC80 CCN2 CCNA2 CCND1 CCND2 CCNE1 CCNG1 CCNG2 CCNK CCNL1 CCNT1 CCNT2 CCR6 CCS CCSER2 CCT4 CCT6A CD164 CD180 CD28 CD2AP CD302 CD40 CDC14B CDC25A CDC25B CDC37L1 CDC50B CDC7 CDC73 CDCA3 CDCA4 CDH2 CDH6 CDK19 CDK2 CDK2AP1 CDK4 CDK5R1 CDK6 CDKL2 CDKN1A CDKN1B CDKN1C CDKN3 CDS2 CDV3 CEBPG CELF1 CELF2 CEP350 CEP55 CEP97 CERCAM CERK CFAP263 CFAP91 CFL2 CFTR CHAMP1 CHCHD10 CHCHD5 CHERP CHST15 CHST4 CHSY1 CHUK CIAO1 CIC CKAP2L CKAP4 CLCC1 CLCN3 CLDN12 CLEC4E CLIC4 CLINT1 CLIP1 CLOCK CLSTN2 CLUH CMBL CMIP CMTM6 CNBP CNKSR3 CNN2 CNN3 CNNM2 CNOT6 CNOT7 CNOT8 CNTLN COA8 COG5 COIL COMMD3-BMI1 COMMD9 COP1 COQ10B COX17 COX6B1 COXFA4 CPEB3 CPEB4 CREB1 CREB3L2 CREBL2 CREBRF CREBZF CRISPLD2 CRKL CRLF1 CRLF3 CRLS1 CRNKL1 CRY2 CS CSE1L CSF1 CSNK1E CSNK1G1 CSNK1G3 CSNK2A1 CSRNP3 CSTF2 CTBP2 CTC1 CTCF CTDNEP1 CTDSPL CTNNBIP1 CTNND1 CTPS1 CTSS CUL4A CUL5 CXCL12 CXCL5 CYLD CYP11A1 CYP1B1 CYP2W1 CYRIA DAPK2 DBF4 DBN1 DCAF7 DCBLD2 DCP2 DCTN4 DCTN5 DCTN6 DCUN1D1 DCUN1D3 DCUN1D5 DDI2 DDIT4 DDTL DDX17 DDX19B DDX39B DDX3X DDX3Y DDX42 DDX5 DDX52 DDX6 DEK DENND2C DENND5B DENND6A DERL2 DESI1 DHX40 DIAPH1 DICER1 DIP2A DIP2C DIS3L DKK2 DLC1 DLG5 DMRT2 DMXL1 DMXL2 DNAAF10 DNAAF9 DNAJB4 DNAJB6 DNAJC22 DNAJC27 DNAJC28 DNAJC3 DNAJC5 DNAJC8 DNAL1 DNMT1 DNMT3A DOCK3 DPF3 DPY19L4 DPYSL2 DR1 DRC5 DROSHA DSEL DSG3 DST DSTYK DUS3L DUSP2 DUSP4 DUSP6 DUT DYNC1LI2 DYNLL2 DYRK2 E2F3 E2F6 E2F8 EDARADD EEF2K EEIG1 EEIG2 EFCAB11 EFCAB14 EFNA5 EFNB2 EFR3A EGFR EGLN3 EHD1 EI24 EIF1AD EIF1AX EIF4A2 EIF4E EIF4EBP2 EIF5 EIF5A2 ELAVL2 ELAVL4 ELF3 ELK4 ELL2 ELMOD2 ELN ELOVL5 ELP3 EMB EMC3 EMC8 EN2 ENAH ENG ENPP2 ENPP5 ENSA EOGT EPB41 EPGN EPN1 EPN2 EPRS1 EPS15 ERAP2 ERBB4 ERC1 EREG ERG ERGIC1 ERGIC2 ERI1 ERI2 ERRFI1 ESF1 ESR1 ETNK1 ETS1 EVI5L EXOC5 EXOSC10 EXOSC2 EZH2 F2RL3 FADS6 FAM107B FAM117B FAM120AOS FAM169A FAM216A FAM217B FAM222B FANCD2 FAS FASN FBRS FBXL20 FBXL3 FBXO10 FBXO21 FBXO31 FBXO44 FBXO45 FBXO46 FBXO47 FBXO48 FBXO8 FBXW7 FCF1 FEM1C FFAR4 FGF2 FGFR1 FGG FIGN FKBP15 FKBP9 FLI1 FMC1-LUC7L2 FMN1 FNDC3A FNDC4 FOS FOSL1 FOSL2 FOXG1 FOXJ2 FOXJ3 FOXK1 FOXK2 FOXN2 FOXO4 FOXP1 FOXRED2 FREM1 FRK FRMD3 FRMD6 FRS2 FSCN1 FSD1L FTSJ3 FUNDC2 FURIN FUT4 FUT8 FUT9 FXN FXR1 FXR2 FYRD1 FYTTD1 FZD5 FZD6 G2E3 G3BP1 G3BP2 G6PC1 G6PC3 GAB2 GABBR2 GABRA4 GABRB1 GALC GALNT3 GAN GARIN1A GAS1 GATA6 GATAD2A GATAD2B GATM GBA2 GBP4 GCC2 GDAP1L1 GDF11 GEMIN2 GET3 GFPT1 GGA3 GGCX GID8 GIGYF1 GINM1 GINS3 GIT2 GJC1 GK5 GLCE GLI2 GLO1 GLRX GLRX5 GLYAT GM2A GMDS GMEB2 GMFB GMPS GNAI1 GNAI3 GNB4 GNE GNG12 GNG5 GNPTAB GNS GOLGA7 GOLPH3 GOLT1A GOPC GORASP1 GPATCH8 GPCPD1 GPR107 GPR137B GPR161 GPR82 GRAMD1B GRB10 GRB2 GREB1 GRIK3 GRK6 GRPEL2 GRSF1 GSK3B GSKIP GSPT1 GSTM3 GTPBP3 GUF1 GXYLT1 H1-0 H1-2 H2AC12 H2AC21 H2BC3 H2BC5 H2BC9 H3-3B H3C2 H3C4 HAP1 HAPSTR1 HARS1 HBP1 HCFC2 HDAC4 HDGF HDLBP HEATR3 HECTD2 HECTD3 HECW2 HELLS HELZ HEMK1 HERC5 HERPUD2 HEYL HIC1 HIC2 HIF1A HIF1AN HIGD2A HINFP HIPK1 HIPK3 HLA-DRB5 HLTF HMBOX1 HMGA1 HMGA2 HMGB1 HMGB2 HMGN2 HNF4A HNF4G HNRNPA0 HNRNPA2B1 HNRNPAB HNRNPC HNRNPF HNRNPU HNRNPUL1 HOMER1 HOOK3 HOPX HOXA10 HOXA13 HOXA5 HOXA9 HOXB13 HOXC8 HOXD3 HP1BP3 HPRT1 HPSE HS3ST1 HSBP1 HSD17B12 HSP90B1 HSPA4L HSPA8 HSPE1-MOB4 HUNK HYCC2 IBA57 ID4 IDE IER3IP1 IFI44L IFNGR2 IFT56 IGF1 IGF1R IGF2BP3 IGFBP5 IGSF11 IGSF8 IKZF1 IL10RB IL17REL IL20RB IL4 IL6R IMP4 IMPDH1 INIP INO80 INO80D INSR INTS7 IP6K1 IPO7 IQSEC2 IRAK1 IRF1 IRF2BP2 IRS1 IRS2 ISG20L2 ITGA1 ITGA2 ITGA3 ITGA5 ITGB1 ITGB8 ITIH5 ITPRID2 ITPRIPL1 ITPRIPL2 ITSN2 IVNS1ABP JAKMIP2 JARID2 JAZF1 JDP2 JOSD1 KANSL1 KAT6A KAT6B KATNAL1 KBTBD6 KCMF1 KCNAB1 KCNC4 KCNJ2 KCNJ6 KCNK1 KCNK5 KCNK6 KCTD15 KCTD5 KCTD6 KDELR1 KDM2B KDM5A KDM6B KHDC4 KIAA1549 KIAA1586 KIAA1614 KIAA1671 KIAA1958 KIF13A KIF16B KIF21A KIF23 KIF3A KIF5A KIT KITLG KLC2 KLF10 KLF13 KLF2 KLF3 KLF4 KLF5 KLF6 KLHDC10 KLHDC3 KLHDC8A KLHL11 KLHL15 KLHL18 KLHL20 KLHL3 KLHL42 KLK10 KPNA1 KPNA2 KPNA4 KPNA5 KPNA6 KRABD2 KRAS KREMEN1 KRTAP21-2 KRTAP4-9 KSR1 LAIR1 LANCL3 LARP1 LARP4B LBR LCLAT1 LCOR LDLR LEAP2 LEPROT LETMD1 LFNG LHFPL2 LIFR LILRA2 LIMCH1 LIMS1 LIN28B LIN7C LIN9 LLPH LMAN2 LMBR1L LMLN LMNB1 LMNB2 LMX1A LNPEP LONRF1 LPAR1 LPCAT1 LPIN2 LRIF1 LRIG2 LRP2BP LRP3 LRPPRC LRRC1 LRRC20 LRRC40 LRRC55 LRRC58 LRRC59 LRRC8B LRTOMT LRWD1 LSAMP LSM12 LSM14A LSM4 LTAP1 LUC7L2 LUZP1 LUZP2 LY75 LY75-CD302 LYSMD1 LYSMD3 LZIC LZTFL1 MACF1 MACIR MACROH2A2 MAF MAFB MAGI3 MAML3 MAN1C1 MAN2A1 MAP1B MAP2K6 MAP3K1 MAP3K11 MAP3K2 MAP3K3 MAP3K4 MAP3K5 MAP3K8 MAP3K9 MAP4 MAP4K2 MAP7 MAPK1 MAPK10 MAPK14 MAPK4 MAPKAPK5 MARK2 MARVELD1 MAT2A MATCAP1 MATCAP2 MAVS MB21D2 MBNL1 MBNL2 MBNL3 MCC MCCC2 MCF2L2 MCFD2 MCMBP MCTS1 MDM2 MDM4 MECP2 MED12L MED17 MED29 MED7 MEF2A MEF2C MEF2D MELK MEST MET METTL14 METTL21A MFSD6 MIB1 MID1IP1 MIDN MIEF1 MIER1 MIER2 MIER3 MINK1 MISO1 MITF MIXL1 MKLN1 MLEC MLLT1 MLLT10 MLLT6 MLX MMAB MMGT1 MMP15 MNT MOB1A MOB1B MOB3A MOB4 MOGAT3 MORC3 MOSMO MPP2 MPRIP MREG MRI1 MRO MRPL17 MRPL19 MRPL50 MRPS10 MRPS16 MRPS18A MRPS23 MRPS27 MRPS30 MRPS35 MRTFB MRTO4 MSANTD4 MSC MSH6 MSL1 MSMO1 MSX2 MTDH MTF1 MTF2 MTFR1L MTG2 MTHFD1L MTHFD2 MTMR10 MTMR12 MTMR4 MTMR6 MTMR9 MTPAP MTPN MTRF1L MTRFR MTSS2 MTUS1 MTX3 MUC15 MUC17 MUC20 MUC21 MXD1 MXRA7 MYB MYC MYCN MYH1 MYH9 MYLIP MYLK MYLK3 MYO1C MYO1F MYO1H MYO5A MYO6 MYRF MZT1 N4BP1 NAA10 NAA15 NAA30 NAA50 NACC1 NACC2 NAPB NAPG NASP NBPF12 NBPF15 NCAM2 NCAPG2 NCDN NCKAP1 NCLN NCOA3 NCOR2 NDEL1 NDFIP2 NDUFAF7 NEDD9 NEGR1 NET1 NEURL1B NEURL4 NEUROD1 NF1 NFASC NFAT5 NFATC2IP NFE2L2 NFIA NFIB NFIC NFYA NHLRC3 NHSL3 NINJ1 NIPAL3 NKAP NKAPD1 NKRF NKX6-3 NLGN1 NLGN2 NLGN4X NLK NLN NMNAT2 NMT1 NOD2 NOL10 NOLC1 NOS1AP NOX5 NPEPL1 NPEPPS NPM1 NPR1 NPTN NPTX1 NPTX2 NPTXR NQO2 NR1H2 NR2C2 NR2F2 NR3C1 NR4A3 NR6A1 NRAS NRBF2 NRBP1 NREP NRIP1 NRIP3 NRP1 NSD1 NSG2 NT5C3A NT5DC3 NUCKS1 NUDCD3 NUFIP2 NUGGC NUMB NUP205 NUP50 NUP54 NUS1 NWD1 NXT2 OBI1 OCIAD2 OCLN OCRL OGFOD1 OGFRL1 OGT OIP5 ONECUT3 OPA3 OPTN OR2A4 ORAI2 ORC4 ORC6 OSBPL11 OSBPL2 OSBPL3 OTUB1 OTUD1 OTUD3 OTUD4 OTUD7B OXA1L P4HA1 PABPC1L2A PABPC1L2B PABPC4L PABPN1 PACS1 PAFAH1B2 PAG1 PAICS PAK1 PAK4 PALM2AKAP2 PAN3 PANK1 PANK3 PAPOLG PAPPA PAQR3 PARD6B PARP1 PATL1 PAWR PAX6 PBRM1 PBX3 PBXIP1 PCBP2 PCCA PCDHA1 PCDHA10 PCDHA11 PCDHA12 PCDHA13 PCDHA2 PCDHA3 PCDHA4 PCDHA5 PCDHA6 PCDHA7 PCDHA8 PCDHAC1 PCDHAC2 PCGF5 PCSK2 PDCD1 PDCD10 PDCD4 PDE12 PDE4A PDE4D PDE6D PDE7A PDGFA PDGFB PDGFD PDIA3 PDIA6 PDIK1L PDK4 PDLIM3 PDP2 PDS5A PDXK PDZD8 PEG10 PELP1 PERP PEX2 PEX26 PEX5L PFKP PFN1 PFN2 PGAM4 PGAP1 PGGT1B PGK1 PGM2L1 PGM3 PHACTR2 PHACTR4 PHAF1 PHAX PHF12 PHF13 PHF19 PHF3 PHIP PHKA1 PHLDA1 PHLDA3 PHLPP2 PI4K2B PIANP PIAS4 PIEZO1 PIGA PIGH PIGQ PIK3CA PIK3CB PIK3CD PIK3R1 PIK3R3 PIP4K2A PIP4K2C PISD PKM PKNOX1 PLAAT3 PLAG1 PLAGL2 PLCG2 PLD3 PLEC PLEKHA1 PLEKHA3 PLEKHF2 PLEKHG4B PLEKHM1 PLEKHM3 PLXNC1 PMAIP1 PMEPA1 PNISR PNMA2 PNO1 PNPT1 PNRC1 POC1A PODXL POGK POGLUT3 POGZ POLDIP2 POLE4 POLI POLQ POLR3F POM121C POMGNT1 POU2F1 POU4F2 PPARA PPARD PPARGC1B PPIA PPIF PPIG PPIP5K2 PPM1B PPM1D PPP1R11 PPP1R15B PPP1R37 PPP1R9B PPP2CB PPP2R1B PPP2R2A PPP2R5C PPP2R5E PPP3CA PPP3CB PPP6C PPP6R1 PPTC7 PRDM1 PREPL PRICKLE1 PRICKLE2 PRKAA1 PRKAB2 PRKACB PRKAR2A PRKCD PRKRA PRNP PROSER2 PRPF38A PRPF4 PRPS1 PRR11 PRR14L PRR23A PRRC2B PRRG4 PRSS22 PRSS8 PRUNE2 PSAP PSAT1 PSD PSMB2 PSMB5 PSME3 PSMG1 PTAFR PTAR1 PTBP2 PTBP3 PTEN PTGES3 PTGR3 PTGS2 PTP4A1 PTP4A2 PTPDC1 PTPN12 PTPN14 PTPN4 PTPN9 PTPRG PTPRJ PTPRN2 PUM1 PUM2 PURA PURB PURG PUS10 PXMP4 PXN QKI QPCT QPCTL QRSL1 QSER1 QTMAN RAB10 RAB11A RAB11FIP4 RAB11FIP5 RAB12 RAB13 RAB14 RAB18 RAB1A RAB1B RAB21 RAB27A RAB2A RAB2B RAB34 RAB39B RAB3B RAB3D RAB3GAP1 RAB3IP RAB40B RAB40C RAB5B RAB5C RAB5IF RAB6A RAB8B RAB9A RABGAP1L RABGEF1 RAC1 RACGAP1 RAD21 RAD51 RAD54L2 RAF1 RALGAPA2 RALY RANGAP1 RAP1A RAP1B RAP2C RAPGEF2 RAPGEF4 RARB RASA1 RASEF RASGRP3 RASSF2 RASSF8 RBBP6 RBBP8 RBFOX2 RBL2 RBM23 RBM27 RBM47 RBM4B RBMS3 RCC2 RDH11 REEP3 RELCH REPIN1 RESF1 REST REV3L REXO1 RFX3 RGL1 RGMB RGP1 RGPD4 RGS4 RHBDL2 RHNO1 RHOA RHOB RHOBTB3 RHOC RIF1 RIMOC1 RIMS3 RIOK3 RLIG1 RLIM RMDN1 RMND5A RNF11 RNF111 RNF115 RNF122 RNF167 RNF216 RNF217 RNF222 RNF24 RNF38 RNF4 RNF44 RNPS1 ROBO1 ROCK1 ROCK2 RORA RPA1 RPF2 RPH3AL RPL12 RPL34 RPRD2 RPS4X RPS6KA3 RPS6KA4 RPS6KA5 RPS6KB1 RRAGD RRAS2 RREB1 RRP15 RRP7A RSBN1 RSBN1L RSL1D1 RSPH3 RSPRY1 RSRC2 RTF2 RTKN RTN2 RUNX1T1 RYBP RYK S1PR2 SACK1D SACK1H SALL1 SAMD12 SAMD4A SAMD5 SAMD8 SANBR SAR1B SATB1 SBF1 SCAMP4 SCARA3 SCARB2 SCML2 SCN1A SCO1 SDCBP SDHD SDK2 SEC22C SEC61A1 SEC61A2 SEC63 SECISBP2L SEMA3E SEMA4C SEMA6A SEMA6D SENP1 SEPTIN7 SERINC3 SERINC5 SERP1 SERPINE1 SERTAD2 SERTAD3 SERTAD4 SESN3 SESTD1 SET SETBP1 SETD1B SETD3 SETD5 SETD7 SF3B1 SFN SGCD SGK1 SGPP2 SH2B3 SH3BP1 SH3BP5 SH3GLB1 SH3KBP1 SH3PXD2A SH3RF2 SHANK3 SHCBP1 SIGLEC14 SIGLEC8 SIK1 SIPA1L2 SIVA1 SIX1 SIX4 SKI SKIL SLAIN2 SLC10A3 SLC10A6 SLC12A7 SLC16A1 SLC1A5 SLC20A1 SLC22A17 SLC22A23 SLC24A2 SLC25A12 SLC25A15 SLC25A22 SLC25A37 SLC25A51 SLC26A2 SLC27A1 SLC2A14 SLC2A3 SLC30A6 SLC30A7 SLC33A1 SLC35A5 SLC35D1 SLC35E1 SLC37A1 SLC37A2 SLC41A2 SLC43A2 SLC47A1 SLC48A1 SLC4A7 SLC52A2 SLC5A3 SLC5A6 SLC66A1 SLC66A2 SLC67A2 SLC6A8 SLC6A9 SLC7A1 SLC7A11 SLC7A5 SLC7A6OS SLC9A1 SLC9A6 SLFN5 SLITRK4 SMAD2 SMAD3 SMAD4 SMAD5 SMARCA2 SMARCA5 SMARCAD1 SMARCD1 SMARCE1 SMC1A SMC3 SMC5 SMCR8 SMG1 SMU1 SMYD4 SNCA SNCG SNRPD1 SNTB1 SNX17 SNX22 SNX24 SOBP SOCS1 SOCS2 SOCS3 SOCS7 SOD2 SON SOS2 SOWAHC SOX1 SOX11 SOX12 SOX4 SOX5 SOX6 SOX9 SP1 SP110 SPAG9 SPATA13 SPATA2 SPATA6 SPATS2L SPEN SPIRE1 SPPL2A SPRY1 SPRY2 SPRY4 SPTLC2 SPTSSA SPTY2D1 SQSTM1 SREK1 SRGAP1 SRGAP2 SRPK1 SRSF1 SRSF11 SRSF2 SRSF7 ST13 ST3GAL2 ST6GAL2 ST6GALNAC4 STAG2 STARD13 STEAP4 STK11 STK38 STMN1 STON2 STOX2 STRN STRN3 STX11 STX12 STX6 STXBP5L SUCLA2 SUCO SUFU SUGT1 SULT1B1 SUMO2 SUN2 SUPT7L SURF4 SURF6 SUZ12 SWAP70 SWSAP1 SYDE2 SYNCRIP SYNPO2 SYNPO2L SYNRG SYPL1 SZRD1 TACC1 TACR3 TADA2B TAF1 TAF13 TAF1D TAF4 TAF8 TANK TAOK1 TARDBP TAS2R5 TASOR2 TBC1D13 TBC1D15 TBC1D19 TBC1D22A TBC1D22B TBL1XR1 TBPL1 TBX18 TCEA3 TCEAL4 TCF23 TCF3 TEAD1 TECPR1 TENT2 TENT4A TENT4B TEP1 TET1 TEX261 TFAP2A TFAP4 TFDP1 TFDP2 TFEC TFRC TGFB2 TGFBR2 TGFBR3 TGIF1 TGIF2 TGOLN2 THAP5 THBS1 THBS2 THRB THSD7A THYN1 TIGD2 TIGD5 TIMCC TIMM10B TIMM50 TIMP3 TIPARP TIPE1 TJP1 TLCD5 TLE4 TLK1 TLN1 TLX1 TLX3 TM4SF1 TM7SF3 TM9SF2 TM9SF3 TMBIM6 TMCC1 TMED10 TMED2 TMED4 TMED5 TMEM106B TMEM117 TMEM132B TMEM154 TMEM170A TMEM170B TMEM178B TMEM183A TMEM184C TMEM200C TMEM239 TMEM242 TMEM245 TMEM43 TMEM50A TMEM64 TMEM68 TMEM98 TMEM9B TMIGD2 TMOD3 TMPRSS4 TMT1A TMTC3 TNFAIP2 TNFAIP3 TNFRSF10D TNFRSF11A TNFRSF12A TNFRSF13C TNFRSF1B TNFRSF21 TNFSF13 TNFSF13B TNFSF14 TNIP1 TNKS TNPO1 TNPO2 TNRC6A TNRC6B TNS1 TOB2 TOP1 TOPBP1 TOR1A TOR1B TOR2A TP53 TP53INP1 TPCN2 TPD52 TPGS1 TPM3 TPRG1L TRAF1 TRAF6 TRAFD1 TRAM1 TRAM2 TRIB1 TRIM2 TRIM23 TRIM28 TRIM33 TRIM45 TRIM59 TRIM72 TRIP10 TRMT10B TRMT13 TRMT2B TRPC3 TRPC5 TRPS1 TRRAP TSC22D2 TSLIG3A TSPAN14 TSPAN3 TSPAN6 TSR1 TTN TUBD1 TULP4 TUSC1 TUT7 TWF1 TXLNG TXNDC15 TXNDC5 TXNIP U2AF2 U2SURP UBB UBE2A UBE2B UBE2D3 UBE2D4 UBE2I UBE2K UBE2N UBE2Q1 UBE2R2 UBE2V2 UBE2Z UBE4A UBL3 UBN2 UBQLN4 UBR3 UBTF UBXN2B UCK1 UCP3 UGCG UGDH UGGT1 UGT2B10 UHMK1 ULK1 UPF1 UQCRH URGCP USP13 USP28 USP37 USP38 USP4 USP42 USP46 USP49 USP5 USP6NL USP8 VAMP3 VANGL2 VAV2 VAV3 VCAN VCF1 VDAC1 VEGFA VEZT VGLL4 VHLL VIPR1 VMP1 VN1R1 VPS18 VPS26A VPS37A VPS37B VPS4A VPS4B VPS8 VSIG1 VSTM4 VWC2 VWC2L WAC WASF2 WASF3 WASL WBP4 WDFY3 WDR1 WDR13 WDR20 WDR26 WDR31 WDR45B WEE1 WNK1 WNK3 WNT1 WNT10A WNT3A WNT7B WT1 WWC2 XIAP XPO6 XPO7 XRCC2 XRCC6 YAF2 YES1 YIPF4 YIPF5 YOD1 YTHDC1 YTHDF1 YWHAB YWHAE YWHAG YWHAH YWHAQ YWHAZ YY1 ZBTB10 ZBTB18 ZBTB20 ZBTB21 ZBTB22 ZBTB25 ZBTB34 ZBTB37 ZBTB39 ZBTB4 ZBTB43 ZBTB46 ZBTB47 ZBTB5 ZBTB7A ZBTB7B ZBTB8A ZBTB8B ZC3H11A ZC3H12B ZC3H12C ZC3H4 ZC3H7B ZC3HAV1 ZCCHC14 ZCCHC2 ZDHHC18 ZDHHC7 ZDHHC8 ZEB1 ZEB2 ZFAND2B ZFAND4 ZFHX4 ZFP3 ZFP36L1 ZFP36L2 ZFP62 ZFP69B ZFP82 ZFP91 ZFX ZFYVE21 ZFYVE26 ZFYVE9 ZHX1 ZIC5 ZMAT2 ZMAT3 ZMYND11 ZMYND8 ZNF101 ZNF138 ZNF148 ZNF169 ZNF175 ZNF200 ZNF202 ZNF207 ZNF217 ZNF24 ZNF264 ZNF268 ZNF275 ZNF277 ZNF28 ZNF280B ZNF281 ZNF284 ZNF319 ZNF324B ZNF333 ZNF347 ZNF367 ZNF383 ZNF385A ZNF417 ZNF419 ZNF426 ZNF430 ZNF431 ZNF439 ZNF449 ZNF451 ZNF460 ZNF485 ZNF486 ZNF490 ZNF529 ZNF543 ZNF554 ZNF561 ZNF566 ZNF573 ZNF585A ZNF607 ZNF644 ZNF652 ZNF655 ZNF665 ZNF678 ZNF682 ZNF695 ZNF704 ZNF708 ZNF71 ZNF714 ZNF736 ZNF772 ZNF774 ZNF800 ZNF805 ZNF841 ZNF85 ZNF852 ZNHIT3 ZNRF2 ZNRF3 ZSCAN29 ZSWIM1

Column: Table3.XLSX-upregulated_miRNAs_in_control-Target_gene
Genes (998): AADAC ABCA9 ABCB11 ABCB9 ABCC6 ABCF1 ABCF2 ABCF3 ABHD16B ABHD2 ACOX3 ACSBG1 ACSM2A ACSM2B ACTR1A ACTR3 ADAMTS14 ADAMTS2 ADAR ADCYAP1R1 ADGRD2 ADGRL3 ADHFE1 ADIPOR2 ADRB1 AEN AFF1 AFF2 AGFG2 AGO1 AGO4 AGTRAP AJAP1 ALDH1A3 ALG10 ALG10B ALPI ALPK3 ALX4 AMER1 AMOT AMPD3 AMZ1 ANKH ANKMY1 ANKRD12 ANKRD34A ANKRD34B ANKRD52 ANP32E ANXA11 APC2 APCDD1L APOA5 APOB APOC3 APTX AR ARAF ARF1 ARF3 ARFGAP2 ARHGAP26 ARHGAP29 ARHGAP35 ARHGAP9 ARHGEF12 ARHGEF15 ARHGEF37 ARID4A ARL2BP ARNT2 ASCC2 ASTN2 ASXL1 ASXL3 ATAD2B ATG9B ATM ATOH8 ATP11A ATP6V1C2 ATP6V1E1 ATP8B2 ATP8B3 ATRN ATRNL1 ATXN1 ATXN1L ATXN7L3 ATXN7L3B AVPR2 BAZ2A BAZ2B BBS1 BCAS3 BDKRB2 BEND6 BLVRA BMS1 BNC2 BNIP2 BRD3 BRSK2 BRWD3 BSN BTBD7 BTBD9 BTG2 BTN3A1 C17orf78 C18orf32 C1QTNF8 C1orf216 C2CD2 C3orf62 CA12 CACNA1C CACNA1H CACNA2D1 CACNG6 CADM2 CALCOCO1 CAMK2A CAMSAP1 CARD11 CBX7 CCAR2 CCBE1 CCDC32 CCDC6 CCDC71 CCDC9 CCDC93 CCNDBP1 CD59 CD63 CD79A CD84 CDC37L1 CDC42BPA CDC42EP1 CDC42EP4 CDIPT CDK16 CDK8 CDKN1A CDX1 CELF1 CELF3 CELSR2 CEMIP CENPF CEP250 CEP43 CEP85 CERT1 CES4A CFAP44 CFHR2 CFHR4 CHD2 CHD3 CHD9 CHRFAM7A CHRNA7 CIITA CKS1B CLCN5 CLCN6 CLDN22 CLEC16A CLU CMTM4 CMTM7 CNST CNTNAP1 COL19A1 COMT COPS7B COQ8B CPN1 CPNE5 CREB1 CREBBP CRHR2 CRISPLD2 CRP CRPPA CRTAP CRTC1 CSNK2A1 CSPG4 CTDNEP1 CUL2 CUL3 CYB561D1 CYBB CYBRD1 CYFIP1 CYLD CYRIB DAG1 DAND5 DBNL DCAF5 DCAF7 DCHS1 DDN DDX19B DGCR8 DHCR24 DISP2 DLEC1 DLGAP2 DLK2 DMD DMWD DNAH17 DNAJB13 DNAJB14 DNAJC10 DNAJC5G DNM1 DNM3 DPH1 DPH2 DPYSL3 DRGX DRP2 DSE DUSP8 DVL3 DYRK3 EBF4 ECE2 EDIL3 EFCC1 EFNA1 EHBP1L1 EHD2 EIF2AK1 EIF2AK2 EIF4B EIF5B ELAVL3 ELFN2 ELOVL6 EMC10 EMX1 ENTREP2 EPAS1 EPPK1 EPS8L1 ERICH3 ESF1 ESR1 ETNK1 ETNK2 EVX2 EXOC3 EXOC5 EXOSC6 F10 FAM124A FAM162B FAM163A FAM163B FAM174B FAM193B FAM199X FAM216B FAM222B FAM229B FAM3C FAM53C FBRSL1 FBXL17 FBXL18 FGD6 FKBP4 FLT1 FMN1 FMNL3 FOSL2 FOXI2 FOXL1 FRMD5 FRMD8 FRMPD3 FRRS1 FRYL FSCB FSD1 FTCD FUNDC2 FUS FXYD5 GAB2 GABRB2 GABRB3 GABRE GADD45G GARRE1 GATA3 GATAD2B GBX2 GCM1 GCNT4 GDF11 GFM1 GGT7 GINS4 GJA5 GLIS2 GLIS3 GORASP1 GPCPD1 GPD1L GPD2 GPN2 GPR3 GPR35 GPR61 GPR78 GRAP2 GRIN1 GRIN2A GRK5 GRM4 GSK3A GTPBP1 GUCY1A1 GUF1 H6PD HCN4 HDGFL3 HEG1 HIF3A HLA-DPB1 HM13 HMGN4 HMX1 HNF4A HNRNPA0 HNRNPUL2 HOOK3 HOXB2 HOXB6 HPSE HS3ST3B1 HS6ST1 HS6ST3 HSP90AA1 HSPA1B HSPB6 HTRA2 HTT IDH2 IFIT1 IGF2BP2 IGF2R IGFBP5 IKZF2 IL10RA IL16 IL18BP IL18R1 IL23R IL5RA IMPACT INHBC INO80D INS-IGF2 INSC INSRR IQGAP2 IQSEC3 IRAG1 IRF1 IRF5 ITPR2 ITSN1 JAK3 JAKMIP3 JMJD1C JPH4 JUND KCNG3 KCNJ11 KCNK10 KCNK3 KCNK5 KCTD2 KDM3B KDM4B KDM5A KDM6B KDSR KEAP1 KIAA0319 KIAA0513 KIAA1549 KIAA1549L KIF13B KIF19 KIF1C KIF2A KLF12 KLF13 KLF2 KLHDC10 KLHL11 KLHL31 KLHL38 KLHL5 KNOP1 KNTC1 KPRP KSR1 LAMA4 LAMTOR1 LARP4B LCLAT1 LCMT2 LCOR LENG8 LEPROT LIMD1 LIMK1 LIPT2 LRCH4 LRP4 LRP8 LRRC15 LRRC19 LRRC25 LRRC27 LRRC34 LRRC37A3 LRRC7 LRRFIP1 LSMEM2 LUZP1 LUZP2 LYPD6 LYSMD1 LZTS2 LZTS3 MACC1 MAGEB10 MAGI3 MAMLD1 MAN1A1 MAP1A MAP7 MAP7D1 MAPK4 MAPK8IP3 MASTL MAX MAZ MBD5 MBD6 MCF2L MCTP1 MDC1 MDGA1 MDM2 MECP2 MED1 MEF2C MEF2D MEOX1 METAP2 MFHAS1 MFRP MFSD12 MGA MGAT1 MGAT5B MGST3 MICAL3 MICALL1 MID2 MIDEAS MIER2 MIGA2 MKNK2 MLH3 MLLT3 MMP14 MMP17 MMP8 MMS19 MN1 MOCOS MORC2 MPRIP MPZ MRM1 MRPL22 MRPS14 MRPS23 MRPS27 MRTFB MSI2 MTA1 MUC19 MXD1 MXI1 MYL9 MYO10 MYO7B MYOM2 NAB2 NACC2 NAGA NAP1L4 NBEA NBPF10 NCOA2 NDUFB5 NELFE NF2 NIN NKAIN4 NKAPL NKX2-8 NMNAT2 NNT NOVA1 NOX5 NPEPPS NPLOC4 NQO2 NRARP NRAS NSD1 NSUN5 NT5DC3 NTMT1 NTPCR NUP93 NUP98 OASL OBSCN OGFOD2 OGT ONECUT1 ONECUT2 ONECUT3 ORAI1 OSBP OSBPL10 OSBPL8 OTOF OTOG OTUD7A OVCA2 OXSR1 OXTR P4HTM PACS1 PADI2 PAH PAK1 PAK4 PAM PANK3 PAPLN PARP11 PARP16 PARP2 PATL1 PAX1 PAX3 PAX4 PBRM1 PCCB PCDHA1 PCDHA10 PCDHA11 PCDHA12 PCDHA13 PCDHA2 PCDHA3 PCDHA4 PCDHA5 PCDHA6 PCDHA7 PCDHA8 PCDHA9 PCDHAC1 PCDHAC2 PCDHB5 PCF11 PCNX1 PCYT2 PDCL PDE10A PDE3A PDE7A PDGFRA PDPR PDZD2 PEA15 PEAK1 PEAK3 PEAR1 PEG10 PEX26 PFN2 PGBDF PHAF1 PHB1 PHB2 PHC3 PHF14 PHF21A PHKA2 PIGK PIK3C3 PIK3CD PITPNM2 PKHD1L1 PKP1 PLCB3 PLCD3 PLCG2 PLCL1 PLEC PLEKHA8 PLEKHM3 PLLP PLXNA2 PLXNA4 PLXNC1 PNN POLA2 POLR1G POMGNT1 POU6F1 PPAN-P2RY11 PPARGC1A PPDPF PPFIA4 PPM1H PPP1R14D PPP1R15A PPP2R5C PRDX2 PRKCH PRMT7 PRPF38B PRR12 PRR14L PRUNE1 PSMD11 PSMD9 PTAFR PTEN PTGFR PTGIS PTMS PTPN4 PTPRA PTPRB PTPRT PXN PXYLP1 PYGO2 QSOX1 QTMAN RAB3GAP2 RAB43 RAB4A RAB6B RAB8B RACGAP1 RAD18 RAD50 RAD9A RALGDS RAPGEF1 RAPGEFL1 RASA4 RASAL1 RASGRF2 RASL10A RASSF2 RBBP8NL RBM14 RBP3 RBP4 RBPMS RC3H1 RCSD1 REEP1 RERE RETSAT REV3L RGMB RGP1 RHOH RHOU RIMOC1 RIMS2 RIMS4 RIPK4 RMND5B RNF214 RNF24 RNF40 RNLS RO60 ROMO1 RORA RORC RPRD1B RPS6KA1 RRM2 RSPO3 RTCB RTL6 RWDD2B RXRA RYBP S100A16 SAA1 SACK1B SACK1F SC5D SCARA3 SCN1A SCUBE3 SDC3 SDHAF1 SDK1 SECISBP2 SEMA3G SEMA4D SEMA4G SENP1 SEPTIN8 SERBP1 SERTAD3 SF1 SF3A1 SFMBT1 SGPL1 SGSM2 SH2B3 SH2D5 SH3RF3 SHANK3 SHFL SHISA9 SHISAL1 SHMT2 SIK2 SLC12A3 SLC16A2 SLC19A3 SLC23A2 SLC24A4 SLC25A12 SLC25A22 SLC25A53 SLC29A1 SLC29A4 SLC2A13 SLC35D1 SLC35F2 SLC36A1 SLC36A3 SLC38A1 SLC38A12 SLC39A13 SLC41A1 SLC43A2 SLC47A1 SLC48A1 SLC5A1 SLC5A10 SLC66A1 SLC6A1 SLC6A19 SLITRK3 SLX9 SMAP2 SMARCE1 SMC2 SMDT1 SMG1 SMPD3 SNPH SNTB2 SNX21 SNX30 SORBS1 SOST SOX17 SOX4 SOX5 SP1 SP4 SPAG6 SPATA6L SPINDOC SPINT1 SPNS2 SPOUT1 SPTBN2 SRC SRL SRRD SRRM4 SSH1 SSH3 ST14 ST3GAL1 STAC STARD10 STARD3NL STIL STMP1 STN1 STPG3 STRBP STRIP1 STRN STX5 STXBP1 SUFU SULF2 SUMF2 SUPT6H SURF2 SYN1 SYT11 SYT2 SYT9 SZT2 TAB1 TACC2 TAF12 TAOK1 TBC1D14 TBC1D22A TBKBP1 TCAF1 TCF3 TCF7 TDRKH TEAD2 TECPR2 TENT5A TEX261 TFRC TGFBR2 TGFBRAP1 THAP2 THAP7 THAP8 THRA THRB THTPA TICRR TIMD4 TIMM13 TLK2 TMEM120B TMEM121B TMEM151A TMEM151B TMEM181 TMEM221 TMEM33 TMEM59 TMEM71 TMEM87A TMEM92 TMPRSS4 TMUB2 TMX1 TNFRSF14 TNFRSF1B TNMD TNPO2 TNRC6B TOM1L2 TP53INP2 TPBGL TPCN1 TPD52L2 TPPP TRAK2 TRANK1 TRIB2 TRIM48 TRIM49D1 TRIM66 TRIM8 TSC1 TSC22D2 TSHZ2 TSPAN17 TSPAN31 TSPO2 TSPOAP1 TSTD2 TTBK2 TTC28 TTC5 TTC9C TTI2 TUB TUFM UAP1L1 UBA2 UBC UBE2I UBR2 UBTF UNC45A UNC5B UPB1 UPF2 USP1 USP15 USP18 USP47 UTP4 VAPA VPS26A VPS36 VPS52 VTA1 VWA1 WBP1L WDFY4 WDR77 WDTC1 WIPF3 WIZ WNK3 WNT3A WNT8B WWC3 XIRP2 XRRA1 YAE1 YTHDC1 YWHAB YWHAG ZBTB10 ZBTB20 ZBTB24 ZBTB34 ZBTB39 ZC3H6 ZCCHC14 ZDHHC2 ZDHHC21 ZDHHC3 ZDHHC5 ZDHHC8 ZFAND1 ZFHX2 ZFP36L1 ZFP42 ZFP91 ZHX3 ZNF384 ZNF507 ZNF512B ZNF514 ZNF518B ZNF526 ZNF587 ZNF587B ZNF592 ZNF609 ZNF616 ZNF641 ZNF703 ZNF737 ZNF749 ZNF766 ZNF787 ZNF792 ZNF81 ZNF831 ZPR1 ZSCAN1 ZSWIM5 ZSWIM6

Column: Table5.XLSX-Sheet1-Gene
Genes (93): AAGAB ABCC12 ABCD2 ACVR2B AGTPBP1 ALDH18A1 ANKFY1 ARHGAP31 ASNSD1 ATIC ATP6AP2 BICD2 BMP2 C21orf91 CAPZA2 CDC50B CDCA4 CDKN1A CLDN12 CREB1 CRY2 DAPK2 DCAF7 DNAAF9 DNAJC8 DPF3 DPY19L4 DYNLL2 EFNA5 EREG FAM216A GBA2 GLCE HLA-DRB5 HLTF HNF4G HOPX HPRT1 IGF1 IRF2BP2 ITGA1 ITGB8 JARID2 KAT6A KIAA1614 KITLG LRPPRC MBNL1 MCFD2 MISO1 MRPL19 MRPL50 NCKAP1 NDFIP2 NEGR1 NEUROD1 NPTX2 ONECUT3 PHKA1 PKM PNMA2 PPP1R11 PPP2R1B PTBP2 PTPN12 RAC1 RALGAPA2 RDH11 RGMB SAMD8 SCN1A SERTAD4 SLC12A7 SLC16A1 SMC5 SMU1 SOX1 STX6 STXBP5L SUCO SUGT1 SUMO2 TET1 THAP5 TLX3 UBB VEGFA VN1R1 YOD1 ZC3H12C ZHX1 ZNF347 ZNF71

Column: Table5.XLSX-Sheet2-Gene
Genes (20): CDKN1A CELF1 EIF4A2 ETS1 FOXO4 GXYLT1 HNRNPC INIP MTDH NRIP1 PDCD4 PPP6C RAB5C SLC25A12 SOX6 TMEM178B UBE2V2 UBN2 VAV3 WWC2
